Gene lists read by software from the paper's tables and supplementary files (Rummagene). Names were converted to human gene symbols, whatever the organism studied; row order is not kept.

Genes (214): RPS13, RPL8, RPLP1, BRD7, BRMS1, RPL35A, RPL23, MRPL51, KDF1, RPL18A, UBE2S, SHMT2, KIF20B, EEF1G, COPS5, MRPS18B, BANF1, POLDIP2, RPS19, CDC123, CENPF, MRGBP, PCM1, PLXNB2, ROCK1, CLIP1, NUP37, RPS23, C1QBP, BCL2L1, TAOK3, GAPDH, EIF4H, ROCK2, MRPL4, HEXIM1, POU5F1, MRPL30, FXR1, TUBB, MRPS23, CKS2, RPL10, RPL24, ERH, RAD50, MRPS27, RPS16, EIF5B, MRPL38, LLGL1, CDK4, NCBP2, RPL30, INTS7, PKP4, CDK11B, PIN1, EIF1, CDC42, MRPL10, CKS1B, MYH10, CUL1, RPL28, TPR, MRPL11, PSME3, MRPS26, CETN3, PHB2, RPL12, MRPL22, FARSB, LSM1, RPL36, RPS7, POLR2G, EIF3K, CNBP, TUBB2A, MRPL49, PKP3, PAK4, MRPS34, RPS21, MRPL37, CHCHD1, TRMT112, CALM3, RRBP1, MCTS1, RPS10, SMC4, MRPL12, RPL26, RHOA, NABP2, YWHAE, RPS4X, MTPN, RPS5, RPS26, MRPL57, SPECC1L, MRPL14, MRPS6, RPL29, RPL7A, SMC1A, MRPS16, RPS15A, RPLP0, RPS2, MRPS12, RPS3, ACTL6A, RPS20, RHOC, MRPS24, RPL27, TOP2A, AIMP2, RPS12, TUBB4B, PA2G4, SPC25, NEMF, SON, SPDL1, TUBA1A, EIF3I, RBM14, RPL13, MRPS2, MED27, TUBB3, RPS28, UPF3B, CENPV, CFL1, PPA1, UBE2I, MRPL41, CSNK2A1, ZC3H15, SAP30, MRPL3, RPL11, RAN, USP8, APEX1, HSPB1, EEF1E1, RPL18, TSFM, SMC2, RPL15, PDCD2L, CCNA2, FTO, CLTA, EIF6, GFM1, RPLP2, PPP2R1A, GADD45GIP1, EIF2AK4, TMA7, PDCD2, CCNB1, MRPL24, RPS14, PMF1, CDK11A, PHGDH, VCP, MPV17L2, RPS18, NHERF1, RPL21, SMC3, CETN2, MRPS17, RPS9, MRPL40, COA3, ACTB, RPUSD3, RDX, SKP2, MRPL23, CDC20, TUBA1C, RMI2, MRPL17, EIF3A, CLIC1, MRPL54, RPS27A, LIN28A, RRS1, STK10, MRPL18, RPSA, RPS3A, RPL32, RBBP7, RPS17, MRPS18A, RPL27A, APC, EIF5A, RIF1
Column: 41467_2025_63700_MOESM3_ESM.xlsx-Supplementary_Data_3-Supplementary_Data_3_Changes_in_mRNA_nucleocytoplasmic_ratio_and_protein_expression_in_hESCs_with_FXR1_depletion; 41467_2025_63700_MOESM3_ESM.xlsx-Supplementary_Data_3-Unnamed_1

Genes (312): TSLIG3A, CFL1, UCK2, PPP2R1B, CSNK2A1, SSRP1, PSMC5, TSR1, HNRNPR, EXOSC8, UPF1, FXR2, CSNK2A2, PES1, NUDT21, ZSCAN12, RBMX, FXR1, NTPCR, PPP2R3C, CPSF1, EHD4, RPS9, SNRNP40, NOP2, RBM15, UBAP2L, RTRAF, THOC2, PGAM5, ZBTB9, DECR1, HNRNPL, CPSF6, DHX29, SRSF3, ACIN1, NEURL4, HNRNPUL1, UPF2, POLDIP3, NUFIP2, HERC2, TRA2B, EXOSC10, WDR3, RPL17, EXOSC5, RFC4, BUB3, BRIX1, EIF3G, PNKP, HNRNPH2, RPL12, RUVBL1, KPNA2, TUBGCP2, RACK1, RPL32, DST, ANKRD17, AQR, SRSF10, UPRT, RPS2, CSNK1A1, RBMXL1, KEAP1, CPSF2, UCKL1, CAPRIN1, SMARCA4, NCBP1, PTBP1, USP10, TRA2A, HDLBP, SPOUT1, MAP1B, PABPC1L, HNRNPH1, RPL5, LARP4, GSPT2, ARPC3, TPR, RPS15, MTPAP, DDX52, EIF4B, DHX30, PABPN1, SRSF9, AFG3L2, PRRC2C, GRWD1, RPL7A, DDX10, BLM, RPL24, CSNK2B, RPS11, LARP4B, RPL18, RPL14, DDX5, EIF3D, SRSF7, RPL15, FMR1, EIF3C, RPL9, LYAR, DOCK7, HNRNPA0, PSPC1, SRPK1, POLR2B, IKZF5, PPP2CA, EIF3L, EPS15, MAP1S, ZC3H14, DDX6, NACA, SRRT, ATXN2L, CLK3, RPL18A, DNAJC13, NIFK, ERCC1, SNW1, UBAP2, RBM39, POLD2, NONO, KIF14, RPS3A, GNL3, HNRNPC, SRRM2, GAPDH, PRRC2A, PRPF19, RPL4, SH3PXD2B, EXOSC4, SF3A3, AFG2A, DDX17, RPS6, ZC3H11A, FAU, SLTM, SNRPB2, USP39, SAFB, ACOT8, TRIM71, PHF6, RPL23A, SNRPA1, RPL30, LSM12, RFC5, PRKRA, G3BP1, STON2, CBLL1, VASP, FCHO2, ZNF787, RRP9, PUF60, HNRNPK, EXOSC2, GLYR1, RPS23, RBPMS, THOC1, U2AF2, SF3A1, EIF3F, SLX4, XRCC1, RFC1, HNRNPA2B1, ELAVL1, EIF2AK2, H2BC11, RPS8, CSTF1, SRSF4, RPP30, ARPC4, PPP2R1A, SPATS2L, SRSF1, EIF4A1, AKAP8, SYNCRIP, RPL13A, EIF3M, FBXO30, MYL9, EIF4A2, EIF4G1, TDP1, RPSA, PRPF31, LARP1B, PDIA6, CEP43, EIF4G3, DHX57, SON, RPL10A, EIF3E, ALYREF, STAU1, GAPVD1, ZNF638, FUS, DNMT3A, PNN, TFE3, SRSF6, MTREX, ILF2, YLPM1, YTHDC1, VIRMA, EIF6, G3BP2, MYL12B, NUDT16L1, HNRNPA1, ABCE1, RPL6, TUBG1, ARID3B, SARS2, EIF4E, SART1, RPL11, PABPC1, THRAP3, KHDRBS1, WTAP, SACK1D, LUC7L2, BCLAF1, AGO2, MTA2, CPSF7, YBX1, ERCC4, PPIG, PLRG1, EIF3H, RPS13, TAF15, HNRNPA3, RFC2, PABPC4, LUC7L3, ZSCAN10, RPL13, ZCCHC3, GSPT1, DKC1, CWC22, RTCB, NOP53, ZBTB39, SMU1, IGF2BP1, PRMT1, C4A, NOP56, TUBGCP3, DHX15, MYL12A, PTDSS1, UTP18, RPS7, RPS4X, EIF4A3, SRRM1, CEP350, CCDC77, RPL31, THOC6, RPL23, PRDX2, PTBP3, H2BC12, EIF3B, HNRNPF, RALY, TOP3B, HSPA14, SRSF5, LARP1, RBM25, EIF3A, AFG2B, EIF3I, GEMIN5
Column: 41467_2025_63700_MOESM3_ESM.xlsx-Supplementary_Data_4-Supplementary_Data_4_FXR1-interacting_proteins_identified_by_mass_spectrometry

Genes (385): HMCN1, KLHL5, PLP1, STT3A, SMG1, PMS1, GPR176, SC5D, SMCHD1, ZBTB37, ATP1B3, RDX, F2R, ACTN1, CCDC186, HSP90AA1, BOD1L1, THAP12, CDK6, NLGN4Y, NDST1, FIGN, JARID2, PODXL, RAP2B, PTPRZ1, PRPF40A, ENC1, ZFYVE16, TWSG1, ARID4A, ZNF518A, MMS22L, AKAP11, ABCC5, ZNF84, ZMYM4, SACS, CAVIN1, TCF4, LMAN1, LITAF, LRRN1, ZNF106, KRIT1, GPC4, MMP14, PDPN, KDR, LGMN, PCDH11X, IGF2R, PCMTD1, GANAB, FER, TOP2B, LAPTM4A, RAD50, AK4, CAPRIN1, CCSER2, NFE2L1, TUBA1C, SCAF11, BLTP1, AASS, LRRC58, NRK, SH3BP4, PSME3, FAM135A, CDH3, ANKRD11, PDIA4, PGRMC1, SEMA3A, SMARCA5, ADD2, ASH1L, NFE2L3, MRTFB, PANK3, FGD6, MOB1B, METTL14, MYO5A, ROCK2, KMT2C, ZGRF1, ZBTB33, DSP, SOS1, TMBIM6, ARID4B, GJA1, TRIM24, FANCB, PPT1, DAG1, SALL2, WDR1, ZNF507, CDH1, NDC1, TENM1, PRP4K, TAOK1, SPP1, PARP1, NOG, TBK1, XRCC5, TUBA1B, TOP1, KRAS, RBM15B, CACHD1, OSBPL8, ACAP2, PBRM1, ICE2, ZNF146, RAB13, CAP1, MAN1A2, PRR14L, NARS1, SLC3A2, CLSPN, LASP1, TRIM33, LRP6, CAMSAP2, ZNF267, ADAM19, MTR, APP, ZNF718, GNS, ARHGAP21, TUBB2B, APLP2, API5, RIF1, ERO1A, SLC38A1, IL6ST, DNM1L, TM9SF2, AKAP12, HIVEP1, CORO1C, FGD4, MYSM1, NOMO1, PAQR3, USP10, CDH6, IREB2, RBM25, SPEN, MCM6, FREM2, SLFN5, ABL1, PDIA6, NUCLEOLIN, SERPINH1, VSNL1, ZDHHC20, BMS1, SSB, USP9X, UBN2, FZD3, TBC1D16, MYEF2, ATAD1, SLC7A8, DENR, LAMP1, SLC2A3, MCM8, PAWR, CTSC, MED13L, RBBP6, SMC3, MSN, RPN2, HNRNPC, U2SURP, HELZ, PPP4R3A, RHOBTB3, HIPK2, SUPT16H, PSIP1, UGGT2, SLC1A5, RBPJ, DHCR24, RCC2, HSPA5, NFAT5, ZNF638, MAP4, DZIP3, RPAP2, CEP170, CEBPZ, CTTNBP2NL, NEO1, HSPA9, KMT2A, ARF3, ATP1A1, IGF1R, SLC16A1, ACSL3, RPN1, TMEM204, MTX3, XRN1, ADGRL3, YWHAE, DDI2, NPC1, ENAH, NECTIN2, BLTP3B, MMP15, HNRNPA0, ADGRL2, CCDC15, AGO3, DEGS1, ZBTB38, MESD, CCAR1, VASH2, HNRNPK, PNMA1, SLC7A5, CCP110, CHSY1, PTAR1, ZNF644, QSER1, USP1, ARL6IP1, SECISBP2L, PRRC2C, PRDX1, MLEC, FZD7, PTPN12, RAC1, BLOC1S6, RAD51AP1, CAND1, MPHOSPH9, VCAN, PLOD2, AZIN1, UBXN7, NIN, BPTF, WARS1, MOSPD2, TBL1XR1, CACNA2D1, SPARC, VPS13A, JMY, LRRC8A, POLR3G, SF3A1, MMP16, CELF2, TNFRSF21, MACC1, SLC7A1, ATP2A2, ADAR, EIF4G1, BRIP1, SEC63, SLC39A14, CD2AP, ZNF519, GATA3, NSD3, ARID2, TRPM7, ITGA2, BCLAF1, MAP3K2, ZNF616, COL4A4, ZNF655, PLS3, PIKFYVE, PIK3R4, BZW1, DICER1, TCERG1, TUT4, ARFGEF3, ATF7IP, TMEM132B, BRWD1, PSAT1, MYH10, PGM2L1, THSD7A, KIF1A, KIF15, SMS, TNFRSF8, SERPINB9, PKN2, REST, CCDC82, ZNF711, FAT3, INO80D, CREB1, USP34, PRKD3, PSAP, AP1AR, RSF1, USP25, LAPTM4B, TSHZ3, ETV1, CDC42BPA, ZNF813, RASAL2, EIF3A, SRRM1, PXDN, ZMPSTE24, HYOU1, YWHAH, SLC7A11, ZNF326, SEPTIN11, ICE1, PDIA3, DST, TMED9, MIA3, FURIN, SEPHS1, RHOA, ABCC1, CALR, CDC42, ITPR2, GPC3, RAB3GAP2, POU2F1, AHCTF1, TXLNG, PRPF8, SRPK2, ATP2B1, SDC4, SAV1, NCOA6, ZNF423, MAP1B, STT3B, LRRC37A2, PIK3C2A, PRPF19, RAB7A, SMARCAD1, VCL, PCF11, RO60, FRA10AC1, AKAP9
Column: 41467_2025_63700_MOESM3_ESM.xlsx-Supplementary_Data_6-Supplementary_Data_6_Change_in_N_C_ratios_of_genes_during_hESC_mesoderm_differentiation_with_FXR1_overexpression

Genes (386): TRIM33, LRP6, MACC1, LITAF, PIK3R4, TUBB2B, ADGRL2, LMAN1, NPC1, DZIP3, CCDC186, RCC2, PRKD3, SLC1A5, ZNF718, USP10, VASH2, ZNF519, USP1, TRPM7, CEBPZ, BOD1L1, CCP110, ATP2B1, NIN, ICE1, SCAF11, SPP1, PRDX1, AGO3, HELZ, RDX, PKN2, CCAR1, FIGN, NEO1, CDC42, PPT1, SPARC, VSNL1, PODXL, POU2F1, HNRNPC, CACHD1, UBXN7, ARID2, FURIN, BPTF, WDR1, FREM2, TM9SF2, PDIA6, ZNF711, PRPF8, NRK, BLOC1S6, DDI2, OSBPL8, ATP1A1, CACNA2D1, SH3BP4, BRIP1, SPEN, CDK6, PSIP1, SF3A1, MT-CO1, SLC7A1, MMP14, DSP, SMARCAD1, RHOBTB3, PAWR, CEP170, TWSG1, RAB3GAP2, VCL, ZGRF1, IGF2R, IL6ST, TBL1XR1, CDC42BPA, ZMPSTE24, HNRNPA0, FANCB, LRRN1, ABCC1, PAQR3, SMCHD1, RAP2B, ZNF616, SRRM1, PXDN, PDPN, HNRNPK, SACS, CAMSAP2, TUBA1B, TCERG1, MYO5A, SLC39A14, SLC7A8, PANK3, HYOU1, PCMTD1, GPC4, KRAS, ZFYVE16, ARFGEF3, MMS22L, ANKRD11, AK4, UBN2, TNFRSF21, CDH6, RAB13, NUCLEOLIN, BMS1, PRRC2C, NECTIN2, PRR14L, QSER1, RBM25, USP34, ZNF813, SRPK2, ATAD1, MCM6, ZNF644, PNMA1, DNM1L, MOSPD2, ZNF267, NSD3, ZNF518A, MSN, TAOK1, SECISBP2L, ZNF146, SOS1, DICER1, CLSPN, TSHZ3, PSME3, CDH3, MPHOSPH9, BRWD1, FAM135A, ABCC5, NARS1, METTL14, CD2AP, CAND1, HIVEP1, VPS13A, KIF1A, MAN1A2, NDC1, SLFN5, SUPT16H, SLC2A3, RBM15B, JMY, RBBP6, MRTFB, WARS1, RASAL2, ZNF106, MMP15, ICE2, TMEM204, ZBTB37, USP25, PTPN12, ETV1, SDC4, FRA10AC1, PBRM1, BZW1, ZMYM4, COL4A4, NFE2L3, RPAP2, ACSL3, MCM8, LRRC37A2, RAD50, ARID4A, ZBTB38, ARL6IP1, PCF11, SLC3A2, AKAP11, TRIM24, PSAP, ENC1, MAP1B, PLOD2, HMCN1, PIK3C2A, REST, SERPINH1, RBPJ, SALL2, CAPRIN1, FER, STT3A, LRRC8A, KMT2C, ENAH, MTX3, API5, ITPR2, HSPA5, CHSY1, GATA3, HIPK2, PGM2L1, ERO1A, MED13L, AP1AR, POLR3G, ACAP2, GPC3, GANAB, JARID2, PGRMC1, CCDC15, EIF3A, APP, HSPA9, SAV1, CCDC82, FZD7, SEC63, MT-ND5, SC5D, TCF4, LAPTM4B, RHOA, MOB1B, KIF15, ADD2, PTPRZ1, ITGA2, U2SURP, DEGS1, ZNF326, GNS, SLC38A1, PSAT1, KDR, PDIA4, TNFRSF8, RAB7A, LAMP1, ATP2A2, NLGN4Y, MYSM1, TBC1D16, CCSER2, TOP2B, CALR, ZNF84, ASH1L, ARHGAP21, PCDH11X, ZDHHC20, ZNF638, PARP1, IGF1R, NCOA6, THSD7A, MAP3K2, RAC1, MYH10, DST, RIF1, ATF7IP, YWHAH, AASS, MIA3, CTTNBP2NL, THAP12, IREB2, BLTP3B, PDIA3, INO80D, AKAP9, EIF4G1, BLTP1, CELF2, AKAP12, DAG1, NDST1, CTSC, TUT4, ZBTB33, STT3B, USP9X, FAT3, FGD6, MLEC, SMARCA5, TUBA1C, DENR, DHCR24, BCLAF1, VCAN, MAP4, TMBIM6, ACTN1, ZNF423, TMEM132B, FZD3, AHCTF1, ARF3, CREB1, NFE2L1, SMG1, ADAR, CDH1, ZNF507, TOP1, PPP4R3A, PRP4K, SMS, CAP1, SLC16A1, TENM1, PLP1, PRPF40A, MTR, GJA1, RO60, TMED9, RAD51AP1, SERPINB9, ROCK2, NOG, CORO1C, LAPTM4A, ADGRL3, LRRC58, MYEF2, MMP16, PIKFYVE, UGGT2, MESD, HSP90AA1, PRPF19, XRN1, TXLNG, TBK1, YWHAE, AZIN1, SLC7A5, ZNF655, F2R, RSF1, SMC3, ABL1, ATP1B3, GPR176, SLC7A11, PMS1, RPN1, SSB, LASP1, SEMA3A, KRIT1, NFAT5, KLHL5, FGD4, RPN2, ARID4B, LGMN, SEPHS1, APLP2, PLS3, NOMO1, PTAR1, CAVIN1, ADAM19, KMT2A, XRCC5
Column: 41467_2025_63700_MOESM3_ESM.xlsx-Supplementary_Data_6-Unnamed_1

Genes (50): CXCR4, KDR, FGF4, RXRG, COL2A1, POU5F1, AFP, NES, TUBB3, UTF1, FGF8, TBX6, LEFTY1, DPPA5, FXR1, GRB7, SOX2, NODAL, GABRB3, IFITM1, SOX17, CD9, FOXA2, FOXF1, ACTC1, GATA5, TWIST1, MAP2, MSI1, SNAI1, CRIPTO, DPPA4, LEFTY2, NANOG, HAND1, DNMT3B, WNT3A, HNF4A, GRIA1, NR2F2, ZFP42, HNF1B, SNAI2, PODXL, GSC, BRIX1, MIXL1, GATA4, GATA6, GDF3
Column: 41467_2025_63700_MOESM3_ESM.xlsx-Supplementary_Data_7-Unnamed_1

Genes (37): HNRNPF, RBM14, HNRNPK, PTBP1, SNRPD3, HNRNPC, HNRNPM, HNRNPA3, SNRPD1, PCBP1, PUF60, XPO1, PCBP2, SNRPD2, RBM39, MATR3, NONO, UPF1, IGF2BP3, G3BP2, SFPQ, TAF15, NXF1, EWSR1, POU5F1, SNRPB, HNRNPL, TMPO, FUS, HNRNPR, SAFB, PSPC1, PDCD11, RPS3, HNRNPH1, PABPC1, RBMX
Column: 41467_2025_63700_MOESM3_ESM.xlsx-Supplementary_Data_8-Unnamed_3

Genes (37): GLE1, FXR1, NUP62, ALYREF, TPR, TUBG1, RPSA, PCBP1, SOX2, G3BP2, NUP98, RCC1, MYL12A, NANOG, KPNA2, AHCTF1, RUVBL1, KPNB1, PCBP2, NUP88, NUP214, HNRNPA3, XPO1, HSPA9, NUP153, NXF1, POU5F1, EIF5B, PTBP1, FUS, HNRNPM, PDCD11, PABPC1, RAN, NUP42, ACTB, HSPA5
Column: 41467_2025_63700_MOESM3_ESM.xlsx-Supplementary_Data_8-Unnamed_6

Genes (11): PHF5A, H4C8, MRPS23, TRAPPC3, DDIT4, GSTCD, GNB2, MDFI, LBH, RPS12, NOP10
Column: 41467_2025_63700_MOESM7_ESM.xlsx-Fig_2e-Unnamed_1

Genes (13): SEC13, NUP37, NUP153, NUP42, NDC1, NUP205, NUP133, NUP98, NUP214, ACTB, AHCTF1, NUP35, POU5F1
Column: 41467_2025_63700_MOESM7_ESM.xlsx-Fig_2j-Unnamed_1

Genes (12): POU5F1, NUP37, NUP133, NUP42, NUP214, SEC13, AHCTF1, NUP98, NUP153, NUP205, ACTB, NDC1
Column: 41467_2025_63700_MOESM7_ESM.xlsx-Fig_2k-Unnamed_1

Genes (11): NUP37, NUP98, AHCTF1, POM121, NDC1, SEC13, NUP42, RANBP2, NUP133, NUP35, NUP214
Column: 41467_2025_63700_MOESM10_ESM.xlsx-Fig_5a-Unnamed_2

Genes (13): LBH, GSTCD, ETV5, CHLSN, MDFI, RPS12, TRAPPC3, H2BC21, MRPS23, NOP10, GNB2, IRF1, DDIT4
Column: 41467_2025_63700_MOESM10_ESM.xlsx-Fig_5a-Unnamed_5

Genes (7): AHCTF1, MDFI, DDIT4, TRAPPC3, NUP214, PHF5A, NUP153
Column: 41467_2025_63700_MOESM11_ESM.xlsx-Fig_6l-Unnamed_1

Genes (18): SAP30, PHF5A, CDC20, LBH, DDIT4, CCNA2, TRAPPC3, GNB2, MRPS23, CDK4, CENPA, PDCD2, MDFI, MED27, RPS12, TGFB1, KDF1, NOP10
Column: 41467_2025_63700_MOESM12_ESM.xlsx-Fig_7k-mRNA_nucleocytoplasmic_distribution

Genes (10): AHCTF1, NUP205, NUP153, NUP42, NUP37, NDC1, NUP214, NUP133, NUP98, SEC13
Column: 41467_2025_63700_MOESM14_ESM.xlsx-Supplementary_Fig_3m-Unnamed_7

Genes (13): NUP214, NUP35, NUP42, NDC1, NUP205, NUP153, AHCTF1, RANBP2, NUP37, NUP133, SEC13, POM121, NUP98
Column: 41467_2025_63700_MOESM16_ESM.xlsx-Supplementary_Fig_5a-Unnamed_1; 41467_2025_63700_MOESM16_ESM.xlsx-Supplementary_Fig_5a-Unnamed_7

Genes (15): ETV5, H4C8, RPS12, IRF1, GNB2, NOP10, LBH, CHLSN, MDFI, MRPS23, PHF5A, GSTCD, TRAPPC3, H2BC21, DDIT4
Column: 41467_2025_63700_MOESM16_ESM.xlsx-Supplementary_Fig_5a-Unnamed_4; 41467_2025_63700_MOESM16_ESM.xlsx-Supplementary_Fig_5a-Unnamed_10

Genes (25): SEC13, NUP43, NUP214, NUP93, NUP155, NUP35, RANBP2, TPR, NDC1, NUP98, RAE1, NUP107, NUP210, NUP54, NUP37, NUP62, AAAS, AHCTF1, NUP85, NUP88, NUP58, NUP50, NUP133, NUP205, NUP153
Column: 41467_2025_63700_MOESM18_ESM.xlsx-Supplementary_Fig_7e-Unnamed_1

Genes (21): NUP43, NUP93, TPR, NUP210, NUP37, NUP50, AHCTF1, NUP42, RANBP2, NUP58, NUP155, SEH1L, NUP153, NUP214, NUP62, POM121, NUP35, NUP54, RAE1, SEC13, NUP98
Column: 41467_2025_63700_MOESM18_ESM.xlsx-Supplementary_Fig_7g-Unnamed_2

Genes (14): SEC13, NUP205, NUP155, NUP62, NUP93, NUP214, RANBP2, NUP133, NUP160, NUP54, NUP85, RAE1, TPR, NUP107
Column: 41467_2025_63700_MOESM18_ESM.xlsx-Supplementary_Fig_7g-Unnamed_9

Genes (103): OVOL1, TRIM8, RARB, LEO1, HMGB2, CEBPA, SMC3, KLF4, DNMT3B, FOXO3, PRDM15, FOXO1, SKI, ZNF322, SMARCC1, PTCH1, FZD7, TERT, RIF1, WNT7B, SMC5, GBA1, NANOG, BCL9L, ABCB1, SMARCD1, CNOT1, GATA2, TEAD4, BCL7A, SAP130, PCM1, PHF10, MED14, NODAL, FGF4, FANCD2, TRIM71, SIN3A, CTR9, ZHX2, BICRAL, KLF10, POU5F1, PIWIL2, ARID1A, SMC1A, FERMT2, SUDS3, BMP7, KDM1A, BYSL, LOXL2, HMX2, SART3, SINHCAF, LRP5, ZC3H13, NF1, SAP30, OGT, NCOA3, FERMT1, KDM2B, ZNF358, MED12, NAP1L2, LIG4, KAT7, WNT5A, WWTR1, YJEFN3, SS18, DLL1, SALL4, RTF1, MMP24, DDX6, GJA1, GLI3, BCL9, MYC, CCNE1, CD109, AXIN2, IGF2BP1, CNOT3, RUNX1, TGFBR2, SOX4, BRCA2, PODXL, SAP30L, ZNRF3, PRRX1, SMARCA4, TET1, WDR47, NIPBL, NF2, ASPM, METTL14, PROX1
Column: 41467_2025_63700_MOESM18_ESM.xlsx-Supplementary_Fig_7i-Unnamed_1

Genes (83): PUM1, PEF1, GATAD2A, GBX2, UFL1, PHF5A, KLHL12, SEMA7A, PRKDC, ALX1, SNAI1, LRP6, RADIL, GATAD2B, SEMA3D, KBTBD8, MAPK1, FN1, SEMA4C, CHD3, MED1, SEMA6D, SEMA3A, FGFR2, SEMA4B, NRTN, MYOCD, CHD4, HAND1, KAT5, FOXC1, SH2B3, DHX36, NRP2, SLC9A1, SEMA5B, HAND2, EFNB1, HSPA9, SEMA3E, ACVR1, COL2A1, PHACTR4, WNT8A, FOXO4, FZD1, GATA4, EDNRB, ISL1, NR2F2, TCOF1, MBD3, PWP1, ITGB1, TACSTD2, ALDH1A2, EDNRA, HIF1A, SEMA5A, LAMA5, BBS12, SEMA3C, NELFB, SEMA6A, SETD1A, SEMA6B, ABL1, CXCR4, SETD2, SEMA3F, CITED2, FOLR1, PDGFRA, NOLC1, MTCH2, ZNF281, JARID2, NRP1, NUDT21, CDK6, CORO1C, ANXA6, NSUN2
Column: 41467_2025_63700_MOESM18_ESM.xlsx-Supplementary_Fig_7i-Unnamed_8

Genes (21): UTF1, ZFP42, GABRB3, LEFTY1, LEFTY2, SOX2, FGF4, NANOG, IFITM1, DPPA5, NODAL, POU5F1, PODXL, DPPA4, CD9, CRIPTO, BRIX1, GRB7, FXR1, GDF3, DNMT3B
Column: 41467_2025_63700_MOESM18_ESM.xlsx-Supplementary_Fig_7k-Unnamed_1

Genes (29): RXRG, GATA4, FOXA2, SOX17, NR2F2, KDR, GSC, NES, HNF4A, COL2A1, FOXF1, HNF1B, SNAI2, TBX6, TWIST1, WNT3A, MIXL1, MSI1, HAND1, SNAI1, GATA6, GRIA1, CXCR4, AFP, GATA5, TUBB3, MAP2, FGF8, ACTC1
Column: 41467_2025_63700_MOESM18_ESM.xlsx-Supplementary_Fig_7k-Unnamed_7

Paper: PMC12480842 (part 2 of 2)
